Source: Rummagene, which extracts columns of genes from supplementary tables. Genes are given as human symbols even where the study used another organism, and not in the table's order.

Genes (94): ACTA2 ADAMTS1 ADAMTS5 ADRA1D ALG13 ANK2 ANKRD1 ANXA5 APP ARHGAP18 ATG3 BBS12 BBS7 BLID BMP4 C1QTNF7 CAMK2D CAMK4 CAPN6 CC2D2A CCBE1 CCDC80 CCNA2 CDS2 CH25H CHGB CLXN COL8A1 CRLS1 CRTAM CUBN CYSLTR2 CYYR1 DCBLD2 DOCK2 ETS1 EXOSC9 FAS FER FGF2 FLRT2 HAS2 HTR7 IL1RAPL1 IL21 ITGBL1 JAG1 KIF20B LAMA2 LIPA MCM8 MTCL1 NALCN NRG1 PAK3 PAPPA PCGF5 PCNA PDYN POSTN PRND PRNP PTPRM RPP30 SERPINB11 SERPINB13 SERPINB3 SERPINB4 SERPINB7 SHLD1 SIRPA SIRPB1 SIRPD SIRPG SLC35A5 SLX4IP SMIM43 SMOX SORL1 SOX9 SPDL1 ST3GAL6 STARD4 TMEM230 TNC TRDMT1 TRMT6 TRPC4 TRPC5 TRPC5OS TSLP UBASH3B WDR36 ZC3H12C
Column: elife-103697-supp2.xlsx-Sheet1-Compartmental_PC1_Positive

Genes (132): ACSM1 ACSM2B ADAMTSL3 ADGRE2 ADGRE3 ANKRD34C AQP4 B3GALT5 BACE2 CASP14 CDYL2 CEACAM21 CEACAM4 CEACAM5 CEACAM7 CETN1 CFAP61 CHST8 CHST9 CLUL1 COLEC12 CPXM2 CRNKL1 DIRAS2 DNAJC1 DRICH1 DSCAM DTD1 DYNLRB2 EBLN1 EMC10 ENOSF1 FAM3B FBXO15 FOXA1 FRMD3 GADD45G GAREM1 GARIN5A GARRE1 GET1 GGT1 GLRX5 GPR26 HACL2 HUNK IDNK IGLL1 IGSF5 INSC IZUMO2 KCNC3 KCTD15 LCA5L LDLRAD4 LSM14A MINAR1 MIPOL1 MIS18A MRAP MSX2 MX1 MX2 MYBPC2 MYH14 NAA20 NAPSA NETO1 NR1H2 NTN1 NUDT7 OLIG1 OLIG2 OR1I1 OR2A5 OR2F1 OR2F2 OR6B1 OR7A10 OR7A17 OR7A5 OR7C1 OR7C2 PCP4 PEPD PGR PIWIL3 POLD1 RGS6 RORA RSPH1 SCAF4 SCP2D1 SEC23B SEMA4D SGSM1 SH3BGR SH3GL3 SLC1A6 SLC24A3 SLC37A1 SMIM26 SOD1 SPIB STX8 SYDE1 SYK TCAF1 TCIM TCL1A TCL1B TEKTL1 TFF1 TFF2 THOC1 THUMPD1 TMED3 TMPRSS2 TMPRSS3 TOX3 TTC6 TUNAR TYMS UBASH3A URB1 VAT1L VPS13C VRK3 YES1 ZMAT4 ZNF333 ZNF473
Column: elife-103697-supp2.xlsx-Sheet1-Compartmental_PC1_Negative

Genes (96): AGR2 ALDH2 ALDH3B2 AP1M2 ATP2A3 ATP6V1B1 AZGP1 BCAS1 BICDL2 BPIFB1 BSPRY C1orf210 C9orf152 CALML5 CDC50B CEACAM6 CLDN3 CLDN8 CRB3 CRISP3 CX3CL1 DEGS2 DLX3 EFHD1 ELF3 ENPP5 ENTPD2 EPHB3 EPN3 ESRP1 FMOD FOXA1 FXYD3 GGT6 GPX2 H2AC8 HID1 HOXC10 HOXC11 HOXC13 ID4 IGFBP5 INHBB INPP5J IVL KCNJ11 KCTD15 KLHDC7A KLHL9 KRT4 LAD1 LRRC26 MAB21L4 MAL2 MARVELD3 MZB1 NCCRP1 NECTIN4 OVOL1 PADI2 PLA2G2A PNMT PRLR PRODH PRR15 PRR15L PRSS22 PRSS8 RAB25 RBBP8NL RHOV S100A14 S100A9 S100P SCGB1D2 SCGB2A2 SLC2A10 SLC40A1 SLC44A4 SLC52A3 SMIM22 SPDEF SPTSSB SRARP ST14 SYNE4 TACSTD2 TC2N TCIM TFF3 TINCR TMEM125 TMPRSS13 TRIL TRPV6 YBX2
Column: elife-103697-supp2.xlsx-Sheet1-RNAseq_PC1_Positive

Genes (97): ACSL4 ADAMTS1 AHNAK2 AKR1B1 ALDH3A1 ANGPTL4 APOBEC3C AXL B3GNT5 C3 CA9 CAV1 CAV2 CAVIN1 CAVIN2 CAVIN3 CCDC8 CCDC80 CHST2 COL4A1 COL6A1 COL6A2 CXCL1 CXCL2 CXCL3 EMP3 ETS1 EVI2A FLRT2 FN1 FNDC4 FOSL1 FOXC1 FOXQ1 FST GAS6 GLIPR1 GNG11 GPX1 HLA-A HTRA1 IFI16 IFI27L2 IGFBP6 IGFBP7 IRX1 ITGA5 KIRREL1 KRT14 LGALS1 LIX1L LOX LOXL2 LSP1 MAP7D3 MARVELD1 MMP14 MRC2 MSLN MSN MT1E MXRA7 MYL9 NNMT NOG NT5E PHLDA1 PLAT PLAU PNMA2 PNMA8A PROCR PTGS2 PTX3 RAB34 RGS4 S100A2 S100A3 SERPINE1 SERPINE2 SH2D5 SNAI2 SPARC SRGN TCEAL9 TGFB1 TGFB1I1 TGFBI TGM2 TIMP1 TMEM158 TNFRSF10D TNFSF9 TPM2 UCN2 VIM ZNF655
Column: elife-103697-supp2.xlsx-Sheet1-RNAseq_PC1_Negative

Genes (231): ABCC3 ABHD11 ADAP1 ADGRG1 ADIRF AGR2 AKR1B10 ALDH3B2 ALOX5 ANK3 ANXA4 ANXA9 AP1M2 AQP3 ARAP2 AREG ARHGAP32 ARHGAP8 ARHGDIB ARHGEF5 ATP1B1 ATP2C2 AZGP1 B3GNT3 BCAS1 BIK BLNK BSPRY C1orf116 CAMK2N1 CAPN1 CBLC CD24 CD2AP CD46 CD9 CDC50B CDH1 CDH3 CDS1 CEACAM1 CEACAM5 CEACAM6 CEACAM7 CKMT1A CLDN3 CLDN4 CLDN7 CNKSR1 COMT CORO2A CRYBG1 CTSH CXADR CYB561 CYP4F3 DDR1 DENND2D DHCR24 DSC2 DSG2 DSP DTX4 EHF ELF3 ELF5 ELMO3 EPB41L4B EPCAM EPHA1 EPN3 EPS8L1 EPS8L2 ERBB2 ERBB3 ERMP1 ESRP1 ESRP2 EVPL EXPH5 EZR F11R FA2H FAM174B FBP1 FGFR3 FOXA1 FOXC2 FUT2 FUT3 FXYD3 GALE GALNT3 GALNT7 GDF15 GMDS GPRC5A GPX2 GRB7 GRHL1 GRHL2 GRHL3 HDHD3 HES1 HNMT HPGD ICA1 IL1RN IL20RA INAVA IRF6 ITGB4 ITGB6 JUP KCNK1 KLF5 KLK6 KRT15 KRT18 KRT19 KRT7 KRT8 LAD1 LCN2 LLGL2 LRRC1 LSR LY75 MALL MANSC1 MAP7 MAPK13 MGST2 MISP MLPH MPZL2 MST1R MTUS1 MUC1 MYH14 MYO1D MYO5C MYO6 NHERF1 NQO1 OAS1 OCLN OVOL1 OVOL2 PERP PGCKA1 PHLDA2 PKP3 PLLP PLPP2 PLS1 PLXNB2 POF1B PPFIBP2 PPL PRR15L PRSS8 PSCA PTK6 PTPRF PYCARD RAB11FIP1 RAB20 RAB25 RABGAP1L RAPGEFL1 RBM47 RHOD RNF128 S100A14 S100P SCEL SCNN1A SDC1 SDC4 SERINC5 SFN SH2D3A SH3YL1 SHANK2 SLC16A5 SLC35A3 SLC37A1 SLC44A4 SLC67A1 SLPI SORD SORL1 SPAG1 SPDEF SPINT1 SPINT2 SSH3 ST14 STAP2 STYK1 SYNGR2 TACSTD2 TFF1 TFF3 TGFA TJP2 TJP3 TMC5 TMC6 TMPRSS2 TMPRSS4 TNFSF13 TOB1 TOM1L1 TOX3 TPD52 TRIM31 TRPM4 TSPAN1 TSPAN13 TSPAN15 TSPAN8 TTC39A TUFT1 UGT1A1 VAMP8 VAV3 VGLL1 XBP1 ZNF165
Column: elife-103697-supp2.xlsx-Sheet1-Curated__Epithelial

Genes (192): AKAP12 AKT3 ANGPTL2 ANK2 AP1S2 ASPN AXL BAG2 BGN BICC1 BNC2 C1R C1S C1orf54 CALD1 CAV1 CAVIN1 CCL2 CCL8 CD163 CDH11 CDH2 CDK14 CEP170 CHN1 CHRDL1 CLEC2B CLIC4 COL14A1 COL15A1 COL5A2 COL6A1 COL6A2 COLEC12 CRISPLD2 CRYAB CSF2RB CSRP2 CTSK CXCL12 CXCL13 CXCR4 CYP1B1 DCN DDR2 DENND5A DPT DPYSL3 DSE ECM2 EFEMP1 EFEMP2 EMP3 ENPP2 ETV1 EVI2A F13A1 FAM216A FAP FBLN1 FBN1 FERMT2 FGL2 FHL1 FLI1 FLRT2 FN1 FSTL1 FXYD6 FYN GAS1 GEM GFPT2 GIMAP4 GIMAP6 GJA1 GLIPR1 GLYR1 GNG11 GPM6B GREM1 GSC GUCY1B1 GZMK HEG1 IFFO1 IGF1 IGFBP5 IL10RA ISLR ITM2A JAM2 JAM3 JCAD KCNJ8 KLF8 LGALS1 LHFPL6 LOX LOXL2 LY96 MAF MAFB MAP1B MEOX2 MFAP4 MMP2 MOXD1 MPDZ MRC1 MS4A4A MS4A6A MSN MXRA7 MYH10 MYL9 MYLK NAP1L3 NR3C1 NUAK1 OLFML2B OLFML3 P3H1 PALM2AKAP2 PCOLCE PDGFC PDZRN3 PLEKHO1 PLN PLXNC1 PMP22 POGLUT2 POPDC3 PTGDS PTGIS PTPRC PTX3 QKI RARRES2 RECK RGS2 RUNX1T1 SACS SAMSN1 SDC2 SERPINE1 SERPINF1 SERPING1 SFRP1 SFRP4 SH2B3 SLC2A3 SLIT2 SNAI1 SNAI2 SOAT1 SOBP SPARC SPARCL1 SPOCK1 SRGN SRPX STON1 SYNE1 SYNE3 SYNM SYT11 TAGLN TCF3 TCF4 TGFB1I1 TMEFF1 TMEM158 TNC TNS1 TPM2 TRPC1 TUBA1A TUBB6 TWIST1 TWIST2 UCHL1 VCAM1 VCAN VIM VSIG4 WIPF1 WWTR1 ZCCHC24 ZEB1 ZEB2 ZFPM2
Column: elife-103697-supp2.xlsx-Sheet1-Curated__Mesenchymal

Paper: PMC12611262
